Gene lists read by software from the paper's tables and supplementary files (Rummagene). Names were converted to human gene symbols, whatever the organism studied; row order is not kept.

Genes (653): A3GALT2, ABCA1, ABRAXAS2, ACE2, ACKR2, ACTA2, ACTR3, ADAM10, ADGRE2, ADIPOQ, AGER, AGT, AIM2, AKT1, ALK, ALMS1, AMOT, AMOTL1, ANGPTL4, ANO6, ANXA2, APAF1, APIP, APOA1, APOC3, APOE, APOL1, APP, ARIH2, ARMC2, ARRB2, ARRDC3, ATAT1, ATF4, ATF6, ATG16L1, ATG5, ATM, ATN1, ATP1B3, ATP6V0A2, BAK1, BAX, BCL10, BCL2, BCL2L1, BCL2L11, BCL6, BCO2, BECN1, BIRC2, BIRC3, BMPR2, BNIP3, BRCA1, BRCC3, BST2, BTK, C1QTNF9, C3, C5, C7, C9, CAMP, CANT1, CAPN1, CAPN5, CARD11, CARD14, CARD16, CARD6, CARD8, CARD9, CASP1, CASP12, CASP3, CASP4, CASP5, CASP6, CASP7, CASP8, CASP9, CASR, CBLB, CC2D1A, CCDC85C, CCL19, CCL2, CCL3, CCL4, CCL5, CCR7, CD14, CD209, CD274, CD36, CD40, CD44, CD46, CDK5, CDKN3, CEACAM1, CEBPB, CEBPE, CEP131, CFH, CFHR1, CFLAR, CFTR, CGAS, CHEK2, CHI3L1, CHMP2A, CHMP2B, CHMP3, CHMP4A, CHMP4B, CHMP4C, CHMP6, CHMP7, CHRFAM7A, CHRNA5, CHRNA7, CHUK, CIAPIN1, CLEC4D, CLEC5A, CLEC6A, CLEC7A, CLINT1, CNOT12, CNOT8, CNR1, CNR2, CORO1B, CPTP, CREB1, CRKL, CRP, CTLA4, CTSB, CTSG, CUL1, CUL3, CXCL1, CXCL8, CXCL9, CYBA, CYBB, CYCS, CYLD, DCP1A, DCP2, DDX10, DDX19A, DDX3X, DDX6, DEPTOR, DHX33, DHX9, DICER1, DMD, DNAH8, DNAJC28, DNM1L, DPEP1, DPP9, DPY30, DRC7, DROSHA, DUSP1, DUSP10, DYSF, ECE1, EDN1, EEF2K, EGFR, EHMT1, EIF2AK2, EIF4B, EIF4G1, EIF4G2, ELANE, ELAVL1, ELOVL6, ENPP2, ENTPD7, EP300, EPS15L1, ERAP1, ERAP2, ERC1, ERN1, ESR2, FADD, FAF1, FAM184A, FANCA, FANCC, FASN, FBXL2, FCER1G, FCGR1A, FCHO2, FFAR1, FFAR4, FGF2, FLG, FLII, FLNA, FLT3, FN1, FNDC5, FOS, FOSB, FOSL1, FOXO3, FSTL1, FSTL5, FUNDC1, FURIN, FYN, GABARAP, GABARAPL1, GABARAPL2, GATM, GBP1, GBP5, GEMIN5, GIGYF2, GJA1, GLMN, GLTP, GPER1, GPSM3, GSDMA, GSDMB, GSDMC, GSDMD, GSDME, GSTO1, GZMA, GZMB, H2AX, H2BC21, H2BC26, HAVCR2, HCAR1, HCRT, HDAC6, HELLS, HIF1A, HK1, HLA-G, HMGB1, HMGCR, HMOX1, HNRNPC, HPSE, HSF2, HSP90AA1, HSP90AB1, HSPA1A, HSPA4, HSPA8, HSPB8, HSPD1, HTR3A, IAPP, IFI16, IFIH1, IFNG, IKBKB, IKBKE, IKBKG, IL10, IL12B, IL13, IL13RA2, IL15, IL18, IL18BP, IL18R1, IL19, IL1A, IL1B, IL1R1, IL1RAP, IL1RAPL2, IL1RN, IL2, IL20, IL23A, IL26, IL27, IL32, IL33, IL36B, IL36G, IL36R, IL37, IL6, IL6ST, ILF2, INPP4B, INPP5D, INS, IRAK1, IRAK3, IRAK4, IRF1, IRF2, IRF3, IRF7, IRGM, ITGA5, ITGAM, ITGB1, ITGB2, ITLN1, ITPKC, JAK1, JAK2, JUN, JUNB, JUND, KCNA3, KCNN4, KEAP1, KLF4, KPNA1, LACC1, LARP1, LBP, LDLR, LEMD3, LEP, LGALS3, LIG3, LPIN2, LRPPRC, LRRFIP2, LTBR, LY96, LYST, MALT1, MAP1LC3A, MAP1LC3B, MAP1LC3C, MAP2K1, MAP2K3, MAP2K4, MAP2K6, MAP2K7, MAP3K7, MAP4, MAPK1, MAPK10, MAPK11, MAPK12, MAPK13, MAPK14, MAPK8, MAPK9, MAPRE1, MARCHF7, MARK4, MATN2, MAVS, MCM4, MDM2, MEFV, MERTK, MID2, MIF, MKI67, MLKL, MLX, MMP2, MMP9, MRE11, MRTFB, MST1, MTDH, MTOR, MUC1, MUC5AC, MVK, MYD88, MYO1C, NAA15, NAIP, NAPRT, NCF1, NEDD8, NEK7, NFAT5, NFE2L2, NFKB1, NFKB2, NFKBIA, NFKBIB, NFKBIE, NFKBIZ, NGF, NLRC3, NLRC4, NLRC5, NLRP1, NLRP11, NLRP12, NLRP14, NLRP2, NLRP2B, NLRP3, NLRP4, NLRP6, NLRP7, NLRP9, NLRX1, NOD1, NOD2, NOS1, NOS2, NOX1, NOX4, NPNT, NPPA, NPPB, NR0B2, NR1H2, NR1H3, NR1I2, NR3C1, NRG1, NRXN3, NSFL1C, NUP107, NUP214, OGG1, OLR1, OPTN, ORMDL3, OSBP, OSBPL1A, P2RX4, P2RX7, P2RY1, P2RY2, PANX1, PARP1, PDCD1, PDLIM1, PDLIM5, PDLIM7, PECAM1, PGM1, PHB2, PIK3CA, PIK3CB, PIK3CG, PINK1, PKD2, PKM, PLA2G6, PLIN2, PLK4, PLXNB2, PML, POP1, PPARG, PRDM1, PRF1, PRKD1, PRKN, PRRC2C, PRTN3, PSMC5, PSTPIP1, PSTPIP2, PTGDR, PTGS2, PTPN11, PTPN12, PTPN2, PTPN22, PYCARD, PYDC1, RAB1A, RAC1, RALB, RANGAP1, RBCK1, RBP4, RBX1, REL, RELA, RELB, RHOB, RIGI, RIPK1, RIPK2, RIPK3, RNASEL, RNF31, RPAP3, RSAD2, S100A12, S100A8, S100A9, S100B, SAA1, SAA4, SAMHD1, SARM1, SCAP, SCNN1B, SEMA4D, SENP3, SEPTIN9, SERBP1, SERPINA1, SERPINB1, SESN2, SHARPIN, SIGLEC1, SIGLEC5, SIRT1, SIRT2, SIRT3, SKA3, SKP1, SLC25A4, SLC2A1, SLC30A6, SLC6A4, SLPI, SNCA, SNRNP70, SNX2, SNX5, SOCS1, SOD1, SOD2, SPAST, SPATA2, SPATA2L, SQSTM1, SRD5A2, SREBF1, SREBF2, STAMBP, STAT1, STAT3, STIM1, STING1, STK4, STMP1, STUB1, SUGT1, SUMO1, SUV39H1, SYK, SYNGAP1, TAB2, TAGLN, TBK1, TET2, TEX12, TFAM, TFEB, TGFB1, TGIF1, TGM2, TICAM1, TICAM2, TIFA, TIRAP, TLR1, TLR10, TLR2, TLR3, TLR4, TLR5, TLR6, TLR7, TLR8, TLR9, TMBIM6, TMPRSS15, TNF, TNFAIP3, TNFSF10, TNRC6B, TOMM40, TP53, TP63, TP73, TPM4, TRAF2, TRAF3, TRAF6, TREM2, TRIM11, TRIM16, TRIM21, TRIM22, TRIM25, TRIM31, TRIM33, TRIM65, TRIM8, TRPM2, TSHZ2, TSLP, TSPO, TUBB6, TXN, TXNIP, TYK2, UBC, UBE2D1, UBE2D2, UBE2D3, UBE2E1, UBE2G1, UBE2N, UBE2O, UBE3A, UBR2, UBR5, UCP2, ULK1, UMOD, USP47, USP50, USP7, USP8, VASP, VDR, VEGFA, VIM, WAS, WDR1, WDR90, XDH, YEATS2, ZBP1, ZER1, ZFP36, ZFP91, ZNF7, ZYG11B
Column: 41598_2022_22864_MOESM2_ESM.xlsx-Supplementary_Table_3-Unnamed_1; 41598_2022_22864_MOESM2_ESM.xlsx-Supplementary_Table_4-Unnamed_1
Caption: Supplementary Information 2

Genes (6): ACTA2, C1QTNF9, DNAH8, GATM, LBP, NGF
Column: 41598_2022_22864_MOESM2_ESM.xlsx-Supplementary_Table_5-Supplementary_Table_5_LASSO_regression_analysis_of_the_6_OS-related_genes
Caption: Supplementary Information 2

Genes (18): ACTA2, C1QTNF9, CASP6, CCL3, CD209, CTSG, DNAH8, FFAR1, FSTL5, GATM, JUN, KLF4, LBP, NGF, NLRP2, PRRC2C, SLC6A4, TSLP
Column: 41598_2022_Article_22864.nxml--Characteristics
Caption: pathologic grade (Stage) information in TCGA database, which were divided into 4 subgroups, with 1**2**  Univariate Cox regression of 18 candidate prognostic pyroptosis and inflammasome-related genesACTA2C1QTNF9CASP6CCL3CD209CTSGDNAH8FFAR1FSTL5GATMJUNKLF4LBPNGFNLRP2PRRC2CSLC6A4TSLP

Paper: PMC9626462
